Paper: PMC9190253
Gene lists read by software from the paper's tables and supplementary files (Rummagene). Names were converted to human gene symbols, whatever the organism studied; row order is not kept.

Column: v1.xml-Table_2-protein
Genes (7): COL4A1 ITGB8 RGS6 GANAB CD59 SRPK2 EIF3E
